Paper: PMC11252143
Source: Rummagene, which extracts columns of genes from supplementary tables. Genes are given as human symbols even where the study used another organism, and not in the table's order.

Column: 41467_2024_Article_49837.nxml-Table_1-Area
Genes (8): KRT77, KRT5, KRT4, KRT7, MTR, OCA2, TF, KRT3
